Paper: PMC3434191
Source: Rummagene, which extracts columns of genes from supplementary tables. Genes are given as human symbols even where the study used another organism, and not in the table's order.

Column: pone.0042755.s006.docx-0-Name_of_genes
Caption: **Supporting Material S6**  The first 50 selected SNPs and gene expressions selected (with corresponding gene names) by the joint analysis of both OP SNP and gene expression data. (DOCX)  Click here for additional data file
Genes (31): ACTN1 ADNP2 ATP2B4 BBX C1D CDC42EP3 CPM CYP51A1 CYRIA DARS1 DEFA4 DICER1 HIRA ITPR2 KCNF1 KCNK10 LTF NIBAN1 NUP210 PIAS1 PPIG PTMA SCD5 SFSWAP SLC35D2 SNCA SOX4 SRPK2 TLK1 TRAM1 ZNF589

Column: pone.0042755.s005.docx-0-Name_of_genes
Caption: Supporting Materials S4 and **S5**  The first 50 selected SNPs (with corresponding gene names) by the individual analysis of OP SNP data. (DOCX)  Click here for additional data file
Genes (36): ABHD17C ANKRD12 ANO10 ANXA5 ATOH7 BCO1 BRINP3 CACNA1D CNTNAP2 ELP3 EPHA4 FGFR2 GABRB3 GALR1 GPC5 HHIP IMMP2L LHX8 LRRC4C MPP7 NECAP1 OXA1L PRKG1 ROBO1 RYK SLC11A1 SNX2 SORBS2 SORCS2 SUMF1 THADA TPST1 UMODL1 YWHAZ ZC3H11D ZSWIM5
